Paper: PMC11849360
Gene lists read by software from the paper's tables and supplementary files (Rummagene). Names were converted to human gene symbols, whatever the organism studied; row order is not kept.

Column: 12876_2025_Article_3688.nxml-Table_5-Mutated_genes_n
Genes (8): ARID1A ARID2 ATM CCND1 CDKN2A ERBB2 SMAD4 TERT
